Paper: PMC13633204
Source: Rummagene, which extracts columns of genes from supplementary tables. Genes are given as human symbols even where the study used another organism, and not in the table's order.

Column: v1.xml-Table_1-Unnamed_0
Genes (6): PTPRC, CD19, SOX11, KIT, CD5, SDC1

Column: v1.xml-Table_3-Gene
Genes (5): MAF, CCND3, MYC, MAFB, CCND1
